Source: Rummagene, which extracts columns of genes from supplementary tables. Genes are given as human symbols even where the study used another organism, and not in the table's order.

Genes (7): GRIN1, GRIN2A, GRIN2B, GRIN2C, GRIN2D, GRIN3A, GRIN3B
Column: v1.xml-Table_1-Protein_SubunitName

Paper: PMC8525401
